Paper: PMC5144649
Gene lists read by software from the paper's tables and supplementary files (Rummagene). Names were converted to human gene symbols, whatever the organism studied; row order is not kept.

Column: main.nxml--Gene_symbol
Caption: primers of HGF related genes used for RT-PCR and quantitative PCR were listed in **Table 1**  Primers for RT-PCR and qPCR analysesGAPDHHGFc-MetHAI-1HAI-2HGFa
Genes (5): GAPDH, HGF, MET, SPINT1, SPINT2
